Paper: PMC9106864
Source: Rummagene, which extracts columns of genes from supplementary tables. Genes are given as human symbols even where the study used another organism, and not in the table's order.

Column: v1.xml-Table_1-Gene_Name
Genes (6): SLC6A4 SLCO1B1 CYP2C9 CYP2C19 CYP1A2 CYP2D6
